Gene lists read by software from the paper's tables and supplementary files (Rummagene). Names were converted to human gene symbols, whatever the organism studied; row order is not kept.

Genes (24): ANPEP, CD14, CD19, CD34, CD36, CD44, CD59, CD79A, DPP4, HLA-DRA, HLA-DRB1, HLA-DRB3, HLA-DRB4, ITGA5, ITGA6, ITGB1, MME, NCAM1, NT5E, PECAM1, PTPRC, SELP, THY1, VCAM1
Column: ijms-24-03888.nxml--Surface_Marker
Caption: markers such as CD11b and CD45 and positive for stromal markers—CD13, CD73, and CD90 (**Table 1**)  Positive and negative markers of AD-MSCs and their function in cells (The information in the table below has been compiled using https://www.ncbi.nlm.nih.gov/gene (accessed on 28 November 2022), search: a particular marker)MMEENGANPEPDPP4ITGB1CD36CD44ITGA4ITGA5CD59NT5ETHY1VCAM1ITGAMCD14CD79ACD19GYPAPECAM1CD34PTPRCITGA6NCAM1SELPHLA-DRAHLA-DRB1HLA-DRB3HLA-DRB4HLA-DRB5PODXL

Paper: PMC9962639
